Paper: PMC9369380
Gene lists read by software from the paper's tables and supplementary files (Rummagene). Names were converted to human gene symbols, whatever the organism studied; row order is not kept.

Column: ijms-23-08411.nxml--Unnamed_0
Caption: Peripheral blood analysis with Luminex in the NZBWF1 model (**Table 2**)  Serum cytokine levels at the end of the experiment for all treatments: 36 weeks of age for the NZBWF1 model and 22 weeks of age for the MRL/lpr model. Values are expressed in pg/mL. Data are expressed as mean values ± S.E.M. * p < 0.05 versus vehicle; ** p < 0.01 versus vehicleIL-10CD80IL-2IP-10IL-6RANTESTNFaRANKLMCP-1IL-17aIL-12NIGLAG3TIM3PDL2TSLPCD137
Genes (13): CCL2, CCL5, CD80, CXCL10, HAVCR2, IL10, IL2, IL6, LAG3, PDCD1LG2, TNFRSF9, TNFSF11, TSLP
